Paper: PMC7530608
Source: Rummagene, which extracts columns of genes from supplementary tables. Genes are given as human symbols even where the study used another organism, and not in the table's order.

Column: msaa136.nxml--Patient_Number
Caption: for one time point only, insufficient to perform inference without fixing the clock rate. **Table 2**  Summary of the HIV Data Setp1p2p3p5p6p8p9p11
Genes (4): EXOSC10, EXOSC6, EXOSC8, EXOSC9
